Paper: PMC5345956 (part 2 of 4)
Source: Rummagene, which extracts columns of genes from supplementary tables. Genes are given as human symbols even where the study used another organism, and not in the table's order.

Column: mmc6.xlsx-Hoja1-Unnamed_17
Caption: Supplementary material
Genes (13): CC2D1A, CLTA, CLTB, CLTC, CREBBP, EP300, GZMH, HSPA1A, HSPA6, MRE11, NBN, RAD50, ZFC3H1

Column: mmc7.xlsx-Hoja1-Unnamed_2
Caption: Supplementary material
Genes (882): AAK1, AATF, ABCB7, ABCB8, ABCD2, ABCD3, ABCF1, ABCF2, ABHD12, ABI1, ABI3, ABT1, ACSL4, ACTG1, ACTR2, ACTR3, ADD1, ADD3, AFG3L2, AGAP3, AGK, AGTPBP1, AHNAK, AHR, AIFM1, AKAP13, AKAP17A, AKAP9, ALYREF, ANK3, ANXA6, AP2A1, AP2A2, AP2B1, AP2M1, AP2S1, AP3B1, AP3D1, AP3M1, AP3S1, ARGLU1, ARHGAP10, ARHGAP4, ARHGAP45, ARID3B, ARL6IP4, ARL6IP5, ARPC1B, ARPC2, ARPC3, ARRB2, ASF1A, ASF1B, ATAD3A, ATAD3B, ATP2B4, ATP5F1A, ATP5F1B, ATP5F1C, ATP5MF, ATP5PO, ATXN2L, AUH, B2M, B3GAT3, BAG2, BANF1, BBX, BCCIP, BCLAF1, BDH1, BMS1, BRD9, BRK1, BST2, BTF3, BTF3L4, BUB3, BZW2, C12orf43, C19orf53, C1QBP, C1orf35, C2CD5, CAAP1, CACYBP, CAD, CALR, CAMK2D, CANX, CAPRIN1, CAPZA1, CAPZA2, CAPZB, CBFB, CBLB, CCDC102A, CCDC124, CCDC137, CCDC47, CCDC50, CCDC59, CCDC86, CCL5, CD2, CD2BP2, CD4, CD48, CD70, CD74, CD93, CDC42, CDC5L, CDK5, CEBPZ, CEP55, CFL1, CHAF1A, CHAF1B, CHD4, CLIC1, CLINT1, CLTC, CMAS, CNP, CORO1A, CORO1C, CORO2A, COX6C, CPT1A, CRIP1, CRIPT, CSNK1A1, CSNK2A2, CSNK2B, CTCF, CXCL10, CYC1, CYP1B1, CYTH1, CYTIP, DAXX, DDRGK1, DDX1, DDX10, DDX17, DDX18, DDX21, DDX23, DDX24, DDX27, DDX41, DDX47, DDX5, DDX52, DDX60, DECR1, DEK, DGKE, DHX15, DHX16, DHX9, DIMT1, DIPK2A, DKC1, DLD, DLG3, DLST, DNAJA1, DNAJA2, DNAJA3, DNAJB11, DNAJC1, DNAJC11, DNAJC19, DNAJC25, DNAJC9, DNM2, DNTTIP1, DOCK11, DOCK2, DOCK8, DPM1, DPY30, DRG1, DSP, EBNA1BP2, EDC3, EDC4, EEF1D, EEF2, EEFSEC, EFHD2, EFTUD2, EHD1, EHD4, EIF1AX, EIF1AY, EIF2B3, EIF2B4, EIF2B5, EIF2S1, EIF2S2, EIF3D, EIF4G1, EIF5, EIF5B, EIF6, ELAVL1, ELOA, ELOC, ELOVL1, EMD, EML2, ENO1, EP300, EPB41, EPRS1, EPS15L1, ERCC3, ERH, ERI1, ESYT2, ETFB, EWSR1, EXOC1, EXOC2, EXOC3, EXOC4, EXOC5, EXOC7, EZR, FAM111A, FAM120A, FAM162A, FAM32A, FAM76B, FARSA, FAU, FBL, FCF1, FEN1, FIBP, FKBP11, FKBP8, FLII, FLNA, FLOT1, FLOT2, FMNL1, FSAF1, FTSJ3, FUS, FXR1, FXR2, GALNT3, GAPDH, GAR1, GIMAP8, GLG1, GLYR1, GMFG, GNAI2, GNAS, GNB1, GNB2, GNG5, GNL2, GNL3, GNL3L, GOLGA6B, GOLGB1, GPATCH4, GPR15, GRK6, GRWD1, GSTK1, GTF2E1, GTF2E2, GTF2H1, GTF2H3, GTF2H4, GTPBP4, GZMA, GZMB, GZMH, H1-1, H1-10, H1-2, H1-3, H1-4, H1-5, H2AC21, H2AX, H2BC14, H2BC18, H2BC26, H2BC3, H2BC5, H3-3A, H3C1, H3C15, H4C1, HACD3, HADHA, HADHB, HBS1L, HECTD4, HIGD1A, HLA-A, HLA-C, HLA-DRA, HLA-DRB1, HMGA1, HMGN1, HMGN2, HMGN3, HMGN4, HMMR, HNRNPA1, HNRNPA2B1, HNRNPA3, HNRNPC, HNRNPD, HNRNPF, HNRNPH1, HNRNPH2, HNRNPK, HNRNPM, HNRNPU, HNRNPUL1, HP1BP3, HS2ST1, HSDL2, HSP90AA1, HSP90AB1, HSPA1A, HSPA5, HSPA8, HSPA9, HSPD1, IDH2, IFI16, ILF2, ILF3, IMP3, IMP4, IQGAP1, IQGAP2, ITPR3, ITSN2, JAK1, JAK3, JUNB, KEAP1, KHSRP, KIF21A, KIF2A, KNOP1, KRI1, KTN1, LACTB, LARS1, LBR, LCP1, LEMD2, LEMD3, LETM1, LETMD1, LGALS1, LIG4, LIMA1, LLPH, LMNA, LMNB1, LMO7, LRCH3, LRCH4, LRPPRC, LRRC47, LRRC59, LRRFIP2, LSG1, LTV1, LUC7L2, LUC7L3, LYAR, MACROH2A1, MAGT1, MAP1A, MAP2K7, MAP4, MAP4K1, MAP4K4, MAP7D1, MAP7D3, MATR3, MCCC2, MECP2, MED1, MED14, MED15, MED16, MED17, MED19, MED22, MED23, MED24, MED27, MED29, MED30, MED31, MED4, MED7, MED8, MED9, METTL17, METTL8, MGST3, MICU1, MICU2, MINK1, MKI67, MNAT1, MOGS, MPHOSPH10, MPRIP, MRE11, MRPL14, MRPL34, MRPS12, MSN, MTDH, MTIF3, MTMR1, MTPAP, MTREX, MYBBP1A, MYH14, MYH9, MYL6, MYL6B, MYO1C, MYO1F, MYO1G, MYO6, MYO9B, NACA, NAP1L1, NAT10, NCKAP1L, NF2, NGDN, NHERF1, NHP2, NIFK, NIPSNAP2, NKAP, NKAPD1, NKTR, NMT1, NOC3L, NOL10, NOL12, NOM1, NONO, NOP10, NOP14, NOP16, NOP53, NOP56, NOP58, NOP9, NPM1, NR3C1, NRAS, NRDE2, NSUN5, NUCKS1, NUCLEOLIN, NUDT21, NUFIP2, NUMB, NUSAP1, OAS2, OGDH, OPA1, OPA3, OSBPL3, OSBPL7, OSBPL8, OSTC, P2RX4, PABPC1, PABPC4, PAK1IP1, PAM16, PARP1, PCBP1, PCBP2, PCCB, PCM1, PDIA3, PDIA5, PDS5B, PES1, PEX10, PFKP, PFN1, PGAM5, PGK1, PHF6, PHGDH, PIH1D1, PIP4K2A, PIP4K2B, PIP4K2C, PIP5K1A, PKM, PLD1, PLEKHA2, PLEKHA5, PLEKHF1, PLEKHF2, PNN, PNPLA6, POLD1, POLR1E, POLR1G, POLR2A, POLR2B, POLR2C, POLR2E, POLR2H, PPIA, PPIB, PPIG, PPM1G, PPP1CB, PPP1R12A, PPP1R9B, PRDX1, PRDX5, PREB, PREX1, PRKAR2A, PRKDC, PRMT5, PRP4K, PRPF19, PRPF31, PRPF4, PRPF40A, PRPF6, PRPF8, PSD4, PSPC1, PTBP1, PTPRC, PTRH1, PTRH2, PUM1, PURA, PXK, RAB11FIP1, RAC2, RACK1, RAD50, RALA, RALB, RALBP1, RAN, RAP2C, RASA1, RASA2, RASAL3, RBBP4, RBFA, RBM14, RBM25, RBM28, RBM39, RCC2, RDX, RECQL, REEP3, REPS1, REPS2, RER1, REXO4, RFTN1, RHOG, RIOK1, RIOX1, RIOX2, RNPS1, RP9, RPA1, RPA2, RPA3, RPAP3, RPL10A, RPL11, RPL12, RPL13, RPL13A, RPL14, RPL15, RPL17, RPL18, RPL18A, RPL19, RPL21, RPL22, RPL23, RPL23A, RPL24, RPL26, RPL26L1, RPL27, RPL27A, RPL28, RPL29, RPL3, RPL30, RPL31, RPL32, RPL34, RPL35, RPL35A, RPL36, RPL36A, RPL36AL, RPL37, RPL37A, RPL38, RPL4, RPL5, RPL6, RPL7, RPL7A, RPL7L1, RPL8, RPL9, RPLP1, RPLP2, RPS10, RPS11, RPS12, RPS13, RPS14, RPS15, RPS15A, RPS16, RPS18, RPS19, RPS19BP1, RPS2, RPS20, RPS21, RPS23, RPS24, RPS25, RPS27, RPS27A, RPS27L, RPS28, RPS29, RPS3, RPS3A, RPS4X, RPS4Y1, RPS5, RPS6, RPS7, RPS8, RPS9, RRBP1, RRP1, RRP12, RRP1B, RRS1, RSBN1, RSBN1L, RSL1D1, RTCB, RTRAF, RTTN, RUNX2, RUNX3, RUVBL1, RUVBL2, S100A10, SART1, SBF1, SCAF1, SCCPDH, SCO1, SDAD1, SDF2L1, SEC22B, SEC61B, SEC61G, SEC62, SERBP1, SF3B2, SFPQ, SGPL1, SHKBP1, SHMT2, SLC16A1, SLC25A1, SLC25A11, SLC25A22, SLC25A3, SLC25A5, SLC25A6, SLC27A2, SLC2A1, SLC4A7, SLTM, SMAD3, SMARCA4, SMARCA5, SMC1A, SMC4, SMNDC1, SND1, SNRNP200, SNRNP40, SNRPD1, SNRPD2, SNRPD3, SNRPE, SNRPG, SNTB2, SNU13, SNX18, SON, SP110, SPOUT1, SPTY2D1, SQOR, SQSTM1, SREK1IP1, SRGAP1, SRGAP2, SRP14, SRP54, SRP72, SRP9, SRPK1, SRPK2, SRPRA, SRPRB, SRRM1, SRRM2, SRSF1, SRSF3, SRSF5, SRSF7, SSBP1, SSR1, SSR3, SSR4, SSRP1, STK10, STK26, STT3B, STX11, STXBP2, STXBP3, SUB1, SUN2, SURF6, SYNCRIP, TADA3, TAF1, TAF4, TAF5, TAF9B, TAOK3, TAPBP, TARDBP, TBC1D10A, TBC1D10B, TBL2, TCAF2, TCEA1, TCEA2, TCEANC2, TCERG1, TCOF1, TCP1, TECR, TFAM, TFB1M, TFE3, THRAP3, TIMM44, TJP2, TMA16, TMA7, TMCO1, TMOD3, TMPO, TNFRSF8, TNIK, TOMM20, TOMM70, TOP1, TPM3, TPM4, TRAM1, TRIR, TRPT1, TSLIG3B, TSR1, TTF1, TTN, TUBB, TUBB4B, TUFM, TXLNA, TXLNG, TXN, TYK2, U2AF1, U2AF2, U2SURP, UBA52, UBTF, UFL1, UPF1, UPF2, UPF3B, UQCR10, UQCRC2, UQCRH, UQCRQ, USP16, USP24, USP39, USP7, UTP14A, UTP20, UTP23, UTP3, UXS1, VANGL1, VAPA, VDAC2, VDAC3, VIM, VTI1B, WASF2, WBP11, WDR1, WDR12, WDR3, WDR44, WDR77, XPR1, XRCC4, XRCC5, XRCC6, YBX1, YME1L1, YWHAB, YWHAE, YWHAG, YWHAQ, YWHAZ, YY1, ZC2HC1A, ZC3HAV1, ZCCHC17, ZFP91, ZNF207, ZNF622, ZNF706, ZNF800

Column: mmc5.xlsx-Hoja1-Table_S4_List_of_the_phosphopeptides_detected_in_the_study_but_the_ones_corresponding_to_IL-2R_beta_and_gamma_subunit
Caption: Supplementary material
Genes (512): AAK1, ABCC1, ABCF1, ACACA, ACAP2, ACAT2, ACLY, ACOT7, ADD1, AFAP1L2, AGAP2, AGO2, AHNAK, AKAP8L, ALDOA, ANP32B, ANXA6, AP3B2, APIP, ARCN1, ARFGAP2, ARFGAP3, ARGLU1, ARHGAP45, ARHGEF12, ARHGEF18, ARHGEF6, ARID1A, ASCC2, ASMTL, ASPM, ATXN2L, BAG1, BAG4, BAHCC1, BANF1, BCKDK, BCLAF1, BEST1, BET1L, BICDL2, BIN2, BIRC6, BRCA2, BRD1, C5orf34, CA11, CANX, CAP1, CARHSP1, CATSPERT, CBX3, CC2D2A, CCDC150, CCDC40, CCDC42, CCDC88A, CCNK, CCNY, CD2AP, CD8B, CDC42EP3, CDK17, CDKN1B, CEP290, CEP85, CFL1, CFTR, CGREF1, CHAMP1, CHD3, CHMP2B, CHST3, CIZ1, CLIP1, CLN6, CLNS1A, CLPX, CLSTN1, CNNM4, CNTLN, COPB2, COPS2, CORO2B, CPD, CSN1S1, CSPP1, CTNNBL1, CYFIP1, DCP1B, DCT, DDA1, DDI2, DDX24, DDX41, DET1, DFFA, DHX16, DLG5, DNAH14, DNAH17, DNAH7, DNAH9, DNAJC5, DOCK2, DOCK5, DOCK6, DOCK8, DOK1, DPM1, DPYSL2, DSTN, DTD1, DTX3L, DYM, DYRK1A, E2F2, EDC3, EEF1B2, EEF1D, EEF2, EIF3C, EIF4E, EIF4ENIF1, EIF4G1, EIF4G2, EML3, EPS15, EPS15L1, ERCC6L, ERF, ERMP1, ESCO2, ESYT1, ETV6, EXOC8, FAM32A, FANCB, FBXL4, FCHO2, FHAD1, FHOD3, FIP1L1, FKBP15, FLNA, FMNL1, FNBP1, FNIP1, FOXK1, FREM1, FREM3, FRYL, FUT8, G3BP1, GAB2, GAB3, GABRB2, GBF1, GBP7, GCN1, GDA, GIGYF1, GLCCI1, GMIP, GNAO1, GNAT1, GOLGA6C, GOLPH3, GPN1, GRB2, GTF3C4, H1-4, HABP2, HDAC1, HDAC8, HDGF, HDGFL2, HECW2, HERC5, HEXA, HNRNPA1, HNRNPA2B1, HNRNPA3, HNRNPC, HNRNPH1, HNRNPK, HNRNPM, HNRNPU, HNRNPUL1, HNRNPUL2, HOMER1, HSP90AA1, HSP90AB1, HSPA1B, HSPD1, HSPH1, HTATSF1, HUWE1, IFIT1, IGF2R, IL1RAP, ILF3, INTS2, IQCN, IQGAP2, IRAG2, IRAK1, IRF2BP1, IRF2BP2, ISCU, ITGA4, ITLN2, JAK1, JAK3, JPH3, JUND, KANSL1L, KCNK3, KCNU1, KCTD7, KHDRBS1, KIDINS220, KIF1C, KLC1, KLC2, LARP1, LARP7, LAT, LBR, LCAT, LCP1, LGR6, LINGO1, LIPT2, LMNA, LMO7, LRRC56, LSM14A, MACO1, MAP1S, MAP2K2, MAP4, MAPK1, MAPK8IP3, MARK2, MATR3, MB21D2, MBLAC2, MCM2, MDM2, MEF2C, MEPCE, METTL23, MIDEAS, MLLT10, MOB1B, MSH6, MTERF3, MVB12A, MVP, MYCBP2, MYH9, MYO1F, MYO5A, MYO9B, MZT2B, N4BP2L2, NCOA4, NDRG1, NDUFA9, NEDD1, NEK9, NELFE, NFIC, NFKB1, NHERF1, NIBAN2, NIPSNAP2, NME1, NMT1, NOSIP, NPHS2, NRBP1, NRDC, NRIP1, NT5DC1, NUCKS1, NUCLEOLIN, NUFIP2, NUSAP1, OBSCN, OGFR, OPTN, OR2D2, OR3A3, OR8D1, OXCT2, P2RY8, PABIR1, PABIR2, PACS1, PAH, PAK2, PALLD, PAPPA, PARN, PARP4, PBDC1, PCBP2, PCDH10, PCDHA3, PCMTD2, PCYT1A, PCYT1B, PDCD4, PDCD5, PDE4A, PDHA1, PDK2, PDZD4, PEAK1, PER1, PGK1, PGM1, PGRMC1, PIF1, PIK3C2G, PKM, PLCH1, PLCL2, PLS3, PML, POF1B, POLD3, POLR2A, PPAN-P2RY11, PPIA, PPP1R2, PRKAR1A, PRKCA, PRKCB, PRKCD, PRKCQ, PRKD3, PRPF3, PRR5L, PRRC2A, PSD4, PSEN2, PSMA3, PSMB5, PSMD14, PTGES3, PTPN11, PTPRC, PTPRJ, PUM2, PURB, RAB3GAP1, RABEP1, RAD54L2, RAF1, RALBP1, RALGAPA1, RALY, RASAL3, RAVER1, RB1, RBM12, RBM14, RBM15, RBM25, RBM26, RBM33, RBM39, RBMX, RCSD1, RECQL5, REEP4, REPS1, RERE, REST, RFTN1, RNF145, RNF20, RNPEP, RPL14, RPLP1, RPRD1B, RPS3, RPS3A, RUNX1T1, SCAMP3, SCAPER, SCX, SEC16A, SEC24D, SEC31A, SEC61B, SELPLG, SERAC1, SERPINB10, SF1, SF3A1, SH3D19, SH3GL1, SH3KBP1, SHANK2, SHC1, SIAE, SKIC2, SLC26A6, SLC3A2, SLC4A1AP, SLC4A7, SLC9A1, SLIT2, SMARCC1, SMARCC2, SMNDC1, SNRNP200, SNX18, SORBS3, SOS1, SPATA16, SPEN, SPN, SRRM1, SRRM2, SRRT, SRSF11, SSB, SSRP1, STAT5A, STIM1, STIP1, STK10, STK32B, STMN1, STX4, SUMO1, SUN2, SUPT5H, SYNE1, TAF5, TANK, TAOK3, TCEA1, TFIP11, THEMIS, THRAP3, TINAGL1, TJP2, TLCD1, TLR7, TMC8, TMPO, TMX1, TNFRSF8, TNIP1, TNRC18, TNRC6C, TOMM70, TP63, TPD52L2, TPI1, TRAFD1, TRERF1, TRIM21, TRIM28, TRIM66, TRIP11, TSSK4, TTC24, TTN, U2AF2, UBA1, UBAC1, UBALD2, UBAP2L, UBQLN2, UCK1, UCKL1, UFD1, UFL1, USO1, USP24, USP39, USP7, VCP, VPS4B, VRK1, WDCP, WDR59, WDR70, WDR76, WDR77, WIZ, WWP2, XIRP2, XPOT, XRCC5, XRN2, YBEY, YEATS2, ZC3HAV1, ZNF560, ZNF585B, ZNF609, ZNF841, ZYX, ZZZ3

Column: mmc9.xlsx-Hoja1-Unnamed_2
Caption: Supplementary material
Genes (1216): AAK1, AATF, ABCD2, ABCD3, ABCE1, ABCF1, ABCF2, ABHD12, ABI1, ABI2, ABI3, ABT1, ACAP1, ACAT1, ACP1, ACSL3, ACSL4, ACTG1, ACTR3, ADAR, ADD1, ADD3, AFG2A, AFG3L2, AGAP1, AGAP2, AGAP3, AGK, AGPAT5, AGTPBP1, AHNAK, AHR, AIFM1, AKAP13, AKAP17A, AKAP8L, AKAP9, ALYREF, ANK3, ANKRD27, AP2A1, AP2A2, AP2B1, AP2M1, AP2S1, AP3B1, AP3D1, AP3M1, AP3S1, ARCN1, ARGLU1, ARHGAP10, ARHGAP15, ARHGAP19, ARHGAP25, ARHGAP26, ARHGAP30, ARHGAP4, ARHGAP45, ARHGEF2, ARL6IP4, ARL6IP5, ARPC1B, ARRB2, ASF1B, ATAD3A, ATAD3B, ATF1, ATP1A1, ATP2A2, ATP2B4, ATP5F1A, ATP5F1B, ATP5F1C, ATP5MG, ATP5PB, ATP5PD, ATP5PF, ATP5PO, ATXN2L, ATXN7, AUH, AURKA, B2M, B3GALT6, B3GAT3, BAG2, BANF1, BATF3, BBX, BCAP29, BCAS2, BCCIP, BCKDK, BCLAF1, BCOR, BDH1, BHLHE40, BMS1, BRD9, BRK1, BST2, BTF3, BUB3, BUD31, BZW2, C12orf43, C12orf57, C19orf53, C1QBP, C1orf174, C1orf35, C2CD2L, C2CD5, CAAP1, CABLES1, CACYBP, CAD, CAMK2D, CAPRIN1, CAPZA1, CAPZB, CBFB, CBL, CBLB, CBX4, CBX8, CC2D1A, CCDC102A, CCDC124, CCDC137, CCDC43, CCDC47, CCDC50, CCDC59, CCDC86, CCL5, CCNH, CCP110, CCT3, CD2, CD2BP2, CD4, CD48, CD70, CD74, CD86, CDC42, CDC5L, CDK12, CDK5, CDK5RAP2, CDK7, CEP170, CEP55, CEPT1, CETN2, CFL1, CGGBP1, CHAF1A, CHAF1B, CHCHD3, CHD2, CHD4, CHEK1, CHID1, CHMP1A, CIRSR, CISD2, CISD3, CIT, CLIC1, CLK3, CLPX, CLTC, CMAS, CMTR1, CNP, COPA, COPB1, COPE, COPG1, COPG2, COQ5, CORO1A, CORO1C, CORO2A, COX6C, CPT1A, CREBBP, CRIP1, CRIPT, CROCC, CSNK1A1, CSNK1D, CSNK1G2, CSNK2A2, CSNK2B, CTSC, CUL5, CWC25, CXCL10, CYC1, CYFIP2, CYP1B1, CYTH1, CYTIP, DAXX, DCAF13, DDRGK1, DDX1, DDX10, DDX17, DDX18, DDX23, DDX24, DDX27, DDX41, DDX47, DDX49, DDX5, DDX52, DDX55, DDX56, DDX60, DECR1, DEK, DENND3, DGKE, DHX15, DHX16, DHX30, DHX35, DHX37, DHX38, DHX9, DIMT1, DIP2A, DIP2B, DIPK2A, DKC1, DLD, DLG3, DLST, DNAAF10, DNAJA1, DNAJA2, DNAJA3, DNAJB11, DNAJC1, DNAJC10, DNAJC11, DNAJC14, DNAJC19, DNAJC7, DNAJC9, DNTTIP1, DOCK10, DOCK11, DOCK2, DOCK8, DOCK9, DOK1, DOK2, DPM1, DPY19L1, DPY30, DRG1, DST, DTNB, DTX3L, EBNA1BP2, ECH1, ECI2, EDC3, EEA1, EEF1D, EEF2, EEFSEC, EFHD2, EFTUD2, EGLN1, EHD1, EHD4, EI24, EIF1AX, EIF1AY, EIF2AK2, EIF2B3, EIF2B4, EIF2B5, EIF2D, EIF2S1, EIF2S2, EIF3A, EIF3D, EIF4G1, EIF5, EIF5A, EIF5B, EIF6, ELAVL1, ELOA, ELOB, ELOC, ELOVL1, EMD, EMG1, EML2, EML4, ENO1, EP300, EPB41, EPRS1, EPS15L1, ERCC2, ERCC3, ERCC4, ERCC5, ERCC6, ERH, ERI1, ESF1, ESYT2, EWSR1, EXOC1, EXOC2, EXOC3, EXOC4, EXOC5, EXOC6, EXOC7, EZR, FAM162A, FAM204A, FAM32A, FAM76B, FAM91A1, FARSA, FASN, FAU, FBL, FBXO45, FCF1, FEN1, FGF2, FIBP, FIZ1, FKBP11, FKBP8, FLII, FLNA, FLOT1, FLOT2, FMNL1, FMR1, FSAF1, FTSJ3, FXR1, G3BP1, G3BP2, GAB2, GALNT3, GAPDH, GATAD2B, GBP5, GCDH, GCH1, GHITM, GIMAP8, GIT2, GLG1, GLYR1, GMFG, GMIP, GNAI2, GNB1, GNB2, GNG5, GNL2, GNL3, GNL3L, GOLGA2, GPATCH1, GPATCH4, GPATCH8, GPD2, GPKOW, GPR15, GPX4, GRB2, GRK2, GRK3, GRK6, GRWD1, GTF2B, GTF2E1, GTF2E2, GTF2H1, GTF2H2, GTF2H3, GTF2H4, GTF2H5, GTF3C1, GTF3C4, GTF3C5, GTPBP2, GTPBP4, GTPBP6, GTSE1, GZMA, GZMB, GZMH, H1-1, H1-10, H1-2, H1-3, H1-4, H1-5, H2AC18, H2AC21, H2AX, H2BC14, H2BC26, H2BC5, H3-3A, H3C1, H4C1, HACD3, HACL2, HADHA, HADHB, HBS1L, HDAC1, HDAC2, HDAC7, HECTD4, HELLS, HIGD1A, HLA-A, HLA-C, HLA-DRB1, HMGA1, HMGB1, HMGN1, HMGN4, HMMR, HNRNPA1, HNRNPA2B1, HNRNPD, HNRNPF, HNRNPH1, HNRNPK, HNRNPLL, HNRNPM, HNRNPU, HNRNPUL2, HOXB9, HP1BP3, HS2ST1, HSD17B10, HSD17B4, HSD17B8, HSDL2, HSP90AA1, HSP90AB1, HSP90B1, HSPA1A, HSPA5, HSPA8, HSPA9, HSPD1, IDH2, IFI16, IKZF1, IL4I1, ILF3, ILK, IMMT, IMP3, IMP4, INPP4A, INPP5D, INPPL1, INTS6, IQGAP1, IQGAP2, IQSEC1, IRF2, IRF4, ITSN2, JAK1, JAK3, JUNB, KAT2A, KAT2B, KDM4B, KIDINS220, KIF15, KIF21A, KIF2A, KIF2C, KIF5B, KLF13, KMT2A, KNOP1, KRI1, KTN1, LACTB, LANCL1, LANCL2, LBR, LCP1, LDHB, LEMD3, LETM1, LETMD1, LGALS1, LIMA1, LIN7C, LLGL1, LLPH, LMNA, LMO7, LONP2, LPCAT4, LRCH3, LRCH4, LRPPRC, LRRC47, LRRC59, LRRFIP2, LSG1, LTV1, LUC7L2, LUC7L3, LYAR, MACF1, MACROH2A1, MAGED2, MAGT1, MAP1A, MAP2K3, MAP2K7, MAP4, MAP4K1, MAP4K4, MAP7D1, MAP7D3, MARK3, MAZ, MCC, MCM3, MCM5, MCU, MDN1, MECP2, MED1, MED10, MED11, MED12, MED14, MED15, MED16, MED17, MED18, MED19, MED22, MED24, MED25, MED27, MED29, MED31, MED4, MED6, MED7, MED8, MED9, MEF2D, MEPCE, METAP1, METAP2, METTL13, METTL15, METTL17, MGST3, MIB1, MICU1, MICU2, MIDEAS, MINK1, MKI67, MLLT1, MNAT1, MOGS, MORF4L2, MPG, MPHOSPH10, MRE11, MRGBP, MRPL14, MRPL16, MRPL34, MRPL40, MRPL46, MRPS12, MRPS6, MSN, MT-ATP8, MTDH, MTIF3, MTM1, MTMR1, MTMR10, MTMR2, MTPAP, MTREX, MTRFR, MYBBP1A, MYCBP2, MYH14, MYH9, MYL6, MYL6B, MYO1C, MYO1F, MYO1G, MYO6, MYO9B, NACA, NACC1, NAP1L1, NARS1, NAT10, NBN, NCKAP1L, NEDD1, NEK7, NEMF, NF2, NFIC, NGDN, NHERF1, NHP2, NIFK, NIPSNAP1, NIPSNAP2, NKAP, NKAPD1, NKTR, NMT1, NOC3L, NOC4L, NOL10, NOL12, NOL6, NOM1, NONO, NOP10, NOP14, NOP16, NOP2, NOP53, NOP56, NOP58, NOP9, NPM1, NR3C1, NRDE2, NSD2, NSUN2, NSUN4, NSUN5, NUCKS1, NUCLEOLIN, NUMA1, NUMB, NUSAP1, OAS2, OPA1, OPA3, OSBPL3, OSBPL7, OSBPL8, PAK1IP1, PAM16, PARP1, PARP9, PBXIP1, PCBP1, PCM1, PCMT1, PDCD6IP, PDIA3, PDIA5, PDK3, PDRG1, PDS5B, PECR, PES1, PEX10, PFDN2, PFDN6, PFKFB3, PFKP, PGAM5, PHF3, PHF6, PHF8, PIH1D1, PIK3CD, PIK3R1, PIK3R2, PIP4K2A, PIP4K2B, PIP4K2C, PIP5K1A, PIP5K1C, PITPNM1, PKM, PKN2, PLCB2, PLCD3, PLCG1, PLCG2, PLD1, PLEC, PLEKHA2, PLEKHA5, PLEKHF1, PLEKHF2, PML, PNO1, PNPLA6, PNPLA8, POLD1, POLD2, POLDIP2, POLR1A, POLR1E, POLR1G, POLR2A, POLR2B, POLR2C, POLR2E, POLR2H, POLR2J2, POMGNT2, PPAN, PPFIA1, PPIA, PPIB, PPIG, PPIH, PPIP5K2, PPP1CA, PPP1CB, PPP1R12A, PPP1R16B, PPP1R9B, PPP2R1A, PQBP1, PRDM1, PRDX1, PREB, PREX1, PRKACA, PRKAR2A, PRKD2, PRKDC, PRMT5, PRP4K, PRPF18, PRPF19, PRPF3, PRPF31, PRPF4, PRPF40A, PRPF6, PRPF8, PRR11, PSD4, PSPC1, PSTPIP1, PTBP1, PTDSS1, PTPN11, PTPN2, PTPRC, PTRH1, PTRH2, PURA, PWP2, PXK, QPCTL, RAB11FIP1, RAC2, RACK1, RAD50, RAE1, RALA, RALB, RALBP1, RAN, RASA1, RASA2, RASAL3, RB1, RBBP4, RBFA, RBIS, RBM14, RBM23, RBM25, RBM28, RBM39, RBPJ, RCC2, RCL1, RDX, RECQL, REEP3, RELL1, REPS1, REPS2, RER1, REXO4, RFC1, RFC3, RFC4, RFTN1, RHOG, RING1, RIOK1, RIOX2, RIT1, RNF138, RNF213, RNF41, RNF7, RNGTT, RNPS1, ROCK1, RP9, RPA1, RPA3, RPAP2, RPAP3, RPL10A, RPL11, RPL12, RPL13, RPL13A, RPL14, RPL15, RPL17, RPL18, RPL18A, RPL19, RPL21, RPL22, RPL23, RPL23A, RPL24, RPL26, RPL26L1, RPL27, RPL27A, RPL28, RPL29, RPL3, RPL30, RPL31, RPL32, RPL34, RPL35, RPL35A, RPL36, RPL37, RPL37A, RPL38, RPL4, RPL5, RPL6, RPL7, RPL7A, RPL7L1, RPL8, RPL9, RPLP1, RPLP2, RPN1, RPS10, RPS11, RPS12, RPS13, RPS14, RPS15, RPS15A, RPS16, RPS18, RPS19, RPS19BP1, RPS2, RPS20, RPS21, RPS23, RPS24, RPS25, RPS26, RPS27, RPS27A, RPS27L, RPS28, RPS29, RPS3, RPS3A, RPS4X, RPS4Y1, RPS5, RPS6, RPS6KA4, RPS6KA5, RPS7, RPS8, RPS9, RPUSD4, RRBP1, RRP1, RRP12, RRP15, RRP1B, RRP36, RRS1, RSBN1, RSBN1L, RSL1D1, RSL24D1, RTCA, RTCB, RTRAF, RTTN, RUVBL1, RUVBL2, S100A10, S1PR4, SAFB, SAMM50, SART1, SBF1, SCAF1, SCAMP3, SCCPDH, SCO1, SDAD1, SDF2, SDF2L1, SEC22B, SEC61B, SEC61G, SEC62, SEC63, SENP2, SERBP1, SERF2, SF1, SF3B2, SF3B3, SF3B5, SFPQ, SFXN3, SGF29, SGPL1, SH2D1A, SHB, SHC1, SHKBP1, SHOC2, SIRT7, SIX1, SKP1, SLC16A1, SLC16A7, SLC1A5, SLC25A1, SLC25A11, SLC25A22, SLC25A3, SLC25A4, SLC25A5, SLC25A6, SLC27A2, SLC2A1, SLFN5, SLK, SLTM, SMAD2, SMAD3, SMARCA5, SMARCC2, SMC1A, SMC3, SMC4, SMC5, SMC6, SMCO4, SMNDC1, SND1, SNIP1, SNRNP200, SNRNP40, SNRPD1, SNRPD2, SNRPD3, SNRPF, SNRPG, SNTB2, SNU13, SNW1, SNX18, SNX8, SOCS2, SON, SP110, SPAST, SPOUT1, SPTY2D1, SQOR, SQSTM1, SREK1IP1, SRGAP1, SRGAP2, SRP14, SRP72, SRP9, SRPRA, SRPRB, SRRM1, SRRM2, SRSF4, SSBP1, SSR3, SSR4, SSRP1, STK10, STRN3, STT3B, STX11, STX17, STXBP2, SUB1, SUN2, SUPT16H, SUPT20H, SUPT3H, SUPT7L, SURF6, SYF2, SYNCRIP, SYNE3, TADA1, TADA2B, TADA3, TAF10, TAF12, TAF2, TAF5L, TAF6L, TAF9, TAF9B, TANC2, TAOK2, TAOK3, TAP1, TAPBP, TASP1, TBC1D10A, TBC1D10B, TBL2, TBL3, TCAF2, TCEA1, TCEA2, TCERG1, TCOF1, TCP1, TECR, TEFM, TFAM, TFB1M, TFCP2, THEM6, THOC2, THRAP3, THYN1, TIMM10, TIMM44, TIMM8A, TIMM8B, TJP2, TMA16, TMA7, TMCO1, TMED10, TMEM120A, TMOD3, TMPO, TNFAIP8, TNFRSF8, TNIK, TOE1, TOMM20, TOMM70, TOP1, TPM3, TPM4, TRAM1, TRIM28, TRIM56, TRIO, TRIR, TRPT1, TRRAP, TSLIG3A, TSLIG3B, TSR1, TTC3, TUBA4A, TUBB4B, TUBGCP3, TUFM, TXLNA, TXLNG, TXN, TYK2, U2AF1, U2AF2, UBA52, UBASH3B, UBTF, UFL1, UPF1, UPF2, UPF3A, UPF3B, UQCC2, UQCR10, UQCRC2, UQCRH, UQCRQ, URI1, USP16, USP39, USP7, UTP14A, UTP18, UTP23, UTP3, UTP4, UTRN, UXS1, VANGL1, VAPA, VAPB, VAV1, VDAC1, VDAC2, VDAC3, VEZF1, VIM, VPS13A, VPS39, VTI1B, WASF2, WBP11, WDR1, WDR11, WDR12, WDR3, WDR36, WDR48, WDR5, WDR6, WDR77, WDR89, WFS1, XPR1, XRCC5, XRCC6, XRN1, YME1L1, YWHAB, YWHAE, YWHAG, YWHAQ, YWHAZ, YY1, ZAP70, ZC2HC1A, ZC3HAV1, ZCCHC17, ZFC3H1, ZFP91, ZFPL1, ZGPAT, ZNF207, ZNF22, ZNF24, ZNF511, ZNF524, ZNF598, ZNF609, ZNF622, ZNF706, ZNF787, ZNF800

Column: mmc9.xlsx-Hoja1-Unnamed_18
Caption: Supplementary material
Genes (28): CBL, CBLB, CHEK1, CSNK1G1, CSNK1G2, CUL5, ELOB, ELOC, GRB2, HS2ST1, INPP5D, INPPL1, PIK3CD, PIK3R1, PIK3R2, PITPNM1, PKM, PLCG1, PLCG2, PTPN11, RASA1, RNF7, SH2D1A, SHC1, SOCS2, UBASH3B, VAV1, ZAP70
